Gene lists read by software from the paper's tables and supplementary files (Rummagene). Names were converted to human gene symbols, whatever the organism studied; row order is not kept.

Genes (29): CCT4, RPSA, HSPA8, CCT2, HSP90AB1, HSPA5, EIF3H, HNRNPK, HNRNPD, RIOK1, HSPA9, DDX39A, HSPA4, RACK1, HSP90AA1, PA2G4, PRMT5, NUCLEOLIN, HSPD1, CLNS1A, HSP90B1, HSPA1A, PPIB, HNRNPU, FLNA, SRRM1, HNRNPH1, CCT8, CCT3
Column: mmc1.xlsx-Table_S1-F-Table_S1_Raw_data_related_to_PPI_interaction_study-F

Genes (36): CCT8, SRSF5, HSP90B1, HSPD1, VIM, SLC15A4, HSP90AB1, WDR77, SRRM1, CCT4, DDX39A, RACK1, HNRNPU, CLNS1A, SPTBN4, LRSAM1, RPSA, HSPA5, CCT3, NUCLEOLIN, HNRNPH1, HSP90AA1, HSPA9, SLC25A5, HNRNPD, PPIB, RIOK1, HSPA1A, EIF3H, FLNA, PRMT5, HSPA8, HSPA4, PA2G4, CCT2, HNRNPK
Column: mmc1.xlsx-Table_S1-F-Unnamed_1

Genes (18): KATNAL1, CLIP2, NFE2L2, AZU1, TUBA1C, ESPL1, DOCK4, PDGFA, FSIP2, ATP5F1A, ATP5F1B, TALDO1, ROCK2, TTBK2, CLPX, MAP2K5, DMAC2L, ATP1A1
Column: mmc1.xlsx-Table_S1-G-Unnamed_1

Genes (16): NOL6, EIF3CL, SLF2, PRMT5, DHX9, CDC6, MORC1, WDR77, SRSF5, IGF2BP1, ACTB, H1-1, DDX17, RIF1, RBL2, RBMX
Column: mmc1.xlsx-Table_S1-N-Unnamed_1

Genes (16): GOLGA4, RBSN, LRSAM1, SLF2, MTSS1, PHLDB1, RAB12, PRMT5, TP53BP1, SEC24A, ROCK2, NCAPD3, RBL2, GIGYF2, TTBK2, PDCD6IP
Column: mmc1.xlsx-Table_S1-M-Unnamed_1

Genes (24): EIF3K, PPP1CA, USP10, EIF3CL, KLHL3, EIF3I, RPS5, HSPA5, DHX9, EIF3A, EIF3G, EIF3L, PDCD6IP, SNRPB2, HSPA8, SF3B1, DDX3X, WDR47, SNAP29, GCN1, MAP1LC3B2, PPARGC1A, SF3B2, VPS13A
Column: mmc1.xlsx-Table_S1-P-Unnamed_1

Genes (27): RPL5, DHX9, SF3B2, RPS11, HNRNPA1, SRSF3, HSPA8, ARVCF, RPS15A, RPL10, RPL6, RPS25, RPL7A, RPS3A, RPS5, HNRNPC, SNRPD2, RPS14, SF3B1, RPS4X, GEMIN4, RPS19, SRSF4, RPS6, SNRPB2, HNRNPK, HNRNPM
Column: mmc1.xlsx-Table_S1-SH-Table_S1_Raw_data_related_to_PPI_interaction_study-SH

Genes (29): SRSF3, SRSF4, RPS19, HSPA8, RPL5, GEMIN4, RPS3A, SF3B2, RPL10, HNRNPA1, RPS15A, IVNS1ABP, RPS11, DHX9, RPS25, YBX1, RPS6, RPS5, RPS14, SNRPB2, RPS4X, HNRNPM, RPL6, SF3B1, HNRNPK, ARVCF, RPL7A, SNRPD2, HNRNPC
Column: mmc1.xlsx-Table_S1-SH-Unnamed_1

Genes (48): MRPS2, MRPS14, RBM39, HNRNPA2B1, RPS13, RACK1, H2AZ1, DAP3, HNRNPD, ITPR1, IGF2BP1, HDAC4, SNRPB2, DDX5, MRPS22, MRPS9, HNRNPH1, PRKDC, PABPC1, MRPS18B, DHX9, SRSF8, LARP1, EIF4G3, SFPQ, HNRNPC, PABPC4, HNRNPR, HSP90B1, HNRNPA0, PTCD3, ILF3, SRPK1, ALYREF, MRPS5, ABCC1, MRPS23, HNRNPA1, NPM1, RPS3, NUCLEOLIN, RPL23, HNRNPAB, MRPS10, SRSF5, MRPS26, MRPS15, HNRNPU
Column: mmc1.xlsx-Table_S1-M2-1-Table_S1_Raw_data_related_to_PPI_interaction_study-M2-1

Genes (53): SFPQ, PRKDC, IGF2BP1, SRSF8, RPL23, MRPS22, DHX9, RACK1, HNRNPD, HNRNPA0, MRPS5, HNRNPA1, ABCC5, NPM1, DEDD, PABPC4, SRPK1, MRPS2, MRPS15, LRSAM1, RPS13, MRPS14, EIF4G3, MRPS23, ITPR1, HNRNPU, HNRNPR, SRSF5, HNRNPAB, MRPS10, YBX1, EFNA1, RBM39, H2AZ1, HNRNPC, ALYREF, PABPC1, LARP1, DAP3, NUCLEOLIN, ILF3, HNRNPA2B1, MRPS18B, RPS3, HSP90B1, HNRNPH1, PTCD3, HDAC4, ABCC1, MRPS26, MRPS9, DDX5, SNRPB2
Column: mmc1.xlsx-Table_S1-M2-1-Unnamed_1

Genes (28): HNRNPA1, HSP90AA1, HSP90B1, HSPA5, CCT5, EIF4A1, CCT8, EIF3E, EIF4G1, EEF1B2, HSPB1, EIF3I, HNRNPM, NUP214, CCT4, CCT2, NUP133, HSPA4, HSPA1A, HSPA9, HSP90AB1, EEF1G, HNRNPH1, EIF3G, EEF2, HNRNPU, HSPA8, HNRNPK
Column: mmc1.xlsx-Table_S1-M2-2-Table_S1_Raw_data_related_to_PPI_interaction_study-M2-2

Genes (30): HNRNPA1, EIF3G, EEF2, HSPA8, EEF1B2, HNRNPK, CCT5, EIF4A1, CCT4, NUP214, HSPA9, NUP133, HSP90AB1, HSPA1A, EEF1G, HNRNPH1, HNRNPU, EIF4G1, HSP90B1, EIF3I, HSPA5, HSPA4, HNRNPM, HSP90AA1, EIF3E, CCT8, HSPB1, NUP93, CCT2, HSPD1
Column: mmc1.xlsx-Table_S1-M2-2-Unnamed_1

Genes (299): NOTUM, OR2B6, MORN3, GIPC2, LCT, TRANK1, SLC1A2, CD274, CXCL11, P2RX1, GAB3, OASL, IFIT2, MGAM2, OAS3, H3C10, SP100, UBE2L6, S100A2, ABCG1, NMI, COL15A1, H2AC11, SLC22A1, XAF1, H2BC4, HSPA6, SMC1B, TLDC2, FAM153A, IFI16, MX2, UNC79, STAT1, IRF1, RAPGEF3, ABCA9, NPR3, SORCS1, OGFR, LIPG, CXCL10, IFI35, OAS1, GABRR2, IL32, IFIH1, DCLK3, FRMD3, RFPL4A, ROS1, INHBB, SLCO2A1, PSMB9, FAM163A, DDX60, SLC6A12, TMEM236, IRF7, ADGRD1, THBS2, PRSS8, VTCN1, IFITM3, TRAPPC5, RASGRP3, CHAC1, GRM2, USP18, SHFL, NPNT, SERPING1, TAPBP, TRIML2, COL17A1, RSAD2, SULT1C2, WNT4, ADCY5, BRS3, PLSCR1, IL17RE, H2BC15, IFITM1, FERMT3, H1-0, APOL6, IFIT3, NCMAP, MAGEB6, OR7C1, IL11, CMPK2, FILIP1L, NECTIN4, H2AC17, DPYS, POU2F2, ETV5, ELSPBP1, IFI44L, TEN1, IFIT5, MT2A, BST2, ALLC, ZNF418, CRYAB, KCNJ10, REC8, HMX3, ST6GALNAC2, ANO1, PATL2, HLA-E, PGR, OAS2, GRIK3, ANGPTL1, IFIT1, ADAMTSL1, KCNA7, PARP9, HSPB1, ACTA1, ARHGAP9, NLRC5, SGCG, PPL, NXPH3, DENND2A, FAM111A, HSPH1, FAM110C, WNT3A, GCNA, NMRK2, HSPA1B, ADGRG2, MAGEB2, ALOX5, WNT9A, NHLH1, TDRD7, IFI6, MYLK2, LGALS3BP, DHRS2, DNAJB1, RNF213, SAMD9, HSPA1A, FER1L6, B3GAT1, SMTNL1, NKX6-2, GCM1, ANKRD1, AKNA, DMGDH, TEX13C, SPOCK2, H2BC21, PHF11, COL4A3, STAT2, SAMD9L, HERC6, TRIM22, MEP1B, CCDC194, H2AC15, PARP10, IFI27, KCNK13, DAZL, SSC5D, DHX58, CACNG4, LYPD5, DOC2B, XKR7, IL17F, PYGM, SLC15A3, SAMHD1, BIRC3, SLC15A1, CHGB, KLHDC7B, LEFTY2, SP110, PNPT1, MPPED1, STRA6, CHRNA2, MCF2, ARL13A, ADM2, TAC1, CHD5, F13B, MYRFL, CCR4, IFNL3, ARL14, SLC17A8, IFI44, ERICH3, ERAP2, RBM24, SEZ6L, SLC6A1, IRF9, PTAFR, LHFPL4, CORO2B, FOSL1, EGR2, ZFAND2A, TNN, RIGI, MAGEC1, TM6SF1, NIBAN1, IQCN, TRIM14, HERC5, BATF2, SRMS, ETV7, C4orf50, PKD1L1, LASP1NB, PNLDC1, HTR1D, IGF2, ALPK2, PTPRH, DTX3L, KCNH3, ADAR, PTF1A, TRIM21, TNFRSF10D, ACTL6B, TMPRSS9, EPM2AIP1, ENAM, BAG3, LAMP3, ENDOU, HELZ2, NUPR1, APOL2, GBP1, IFNB1, FUT1, PML, WNT7B, INHBA, INSM2, TRIM5, SCG3, RAB37, TMPRSS2, HSPA1L, H2BC12, EIF2AK2, TRIM69, GPR3, EPSTI1, ESR1, TRIM25, TAP1, CSF1, EPCAM, C2CD4C, CCL5, TNFSF10, ARL14EPL, FAM131B, ISG15, H2AC20, APOL1, IFITM5, KIAA1755, SHISA5, DNAH17, MAB21L3, MRC1, CNR1, MX1, TLR3, SCUBE2, MAP2, MTCL3, NKAIN2, CGA
Column: mmc1.xlsx-Table_S3-Table_S3_Raw_data_related_to_DEGs_study; mmc1.xlsx-Table_S3-Unnamed_26

Paper: PMC13681504
